Paper: PMC10036619
Gene lists read by software from the paper's tables and supplementary files (Rummagene). Names were converted to human gene symbols, whatever the organism studied; row order is not kept.

Column: 41598_2023_31429_MOESM1_ESM.docx-1-Gene_Symbol
Caption: for future analysis since missing values in metabolite data are often not random (Figure **S1**)  Supplementary Information
Genes (31): CD36, CD44, CD47, COL1A1, COL1A2, COL6A1, COL6A2, COL6A3, COMP, FN1, FRAS1, FREM1, FREM2, ITGA11, ITGA2B, ITGA4, ITGA6, ITGA7, ITGA8, ITGAV, ITGB5, ITGB8, SDC1, SPP1, THBS1, THBS2, THBS4, TNC, TNN, VTN, VWF

Column: 41598_2023_31429_MOESM1_ESM.docx-2-Gene_Symbol
Caption: for future analysis since missing values in metabolite data are often not random (Figure **S1**)  Supplementary Information
Genes (27): ACVR1C, BMP6, BMP7, CCL1, CCL4, CCR2, CD4, CNTFR, CSF2RA, CXCL14, CXCR4, GDF3, GHR, IFNAR1, IL13RA2, IL18, IL2RA, IL2RB, IL9R, INHBA, PRLR, TGFB2, TGFB3, TGFBR2, TNFSF10, TNFSF11, TNFSF13B

Column: 41598_2023_31429_MOESM1_ESM.docx-3-Gene_Symbol
Caption: for future analysis since missing values in metabolite data are often not random (Figure **S1**)  Supplementary Information
Genes (31): APC, APCDD1L, AXIN2, CAMK2A, CAMK2D, CCN4, CCND2, CCND3, CREBBP, DAAM1, DVL1, FBXW11, FRZB, FZD1, FZD9, LEF1, NKD1, PRICKLE1, PRICKLE2, RBX1, ROCK2, ROR1, RSPO3, SERPINF1, SFRP2, SFRP4, SIAH1, TCF7, WNT1, WNT11, WNT5B
